Source: Rummagene, which extracts columns of genes from supplementary tables. Genes are given as human symbols even where the study used another organism, and not in the table's order.

Genes (10): HEY2, E2F5, JAG1, HDAC1, E2F2, BCL2, CCNE2, ACTB, NOTCH2, NOTCH1
Column: JBM4-6-e10623-s001.doc-0-GENE
Caption: performed 3′‐mRNA sequencing using three biological replicates of each clonal cell line (Control group: LG**S1**)  Table S1 qRT‐PCR Primer Sets  Click here for additional data file

Paper: PMC9059472
